Paper: PMC9231785
Gene lists read by software from the paper's tables and supplementary files (Rummagene). Names were converted to human gene symbols, whatever the organism studied; row order is not kept.

Column: pone.0270550.s006.docx-0-Diet; pone.0270550.s006.docx-1-period; pone.0270550.s005.docx-0-Gene_tissue; pone.0270550.s004.docx-0-Gene
Caption: Sample numbers per gene, strain, tissue and diet can be found in S2 and **S3**  Number of samples per gene, tissue and diet after the removal of outliers used to calculate emmeans from the statistical model.(DOCX)  Click here for additional data file
Genes (28): ATP5PB, COX5A, GAPDH, MT-ATP6, MT-ATP8, MT-CO1, MT-CO2, MT-CO3, MT-ND1, MT-ND2, MT-ND3, MT-ND4, MT-ND4L, MT-ND5, MT-ND6, MTOR, NDUFB6, PRKAA1, PRKAA2, PRKAB1, PRKAB2, PRKAG2, PRKAG3, SDHA, SDHB, SOD2, UQCRC1, UQCRC2

Column: pone.0270550.s001.docx-0-Reverse
Caption: about the primer-pairs and thermal cycling conditions can be found in Table A-C in **S1 File**  Information about primer pairs and cycling conditions.(DOCX)  Click here for additional data file
Genes (23): GAPDH, MT-ATP8, MT-ND1, MT-ND2, MT-ND3, MT-ND4, MT-ND4L, MT-ND5, MT-ND6, MTOR, NDUFB6, PPIA, PRKAA1, PRKAA2, PRKAB1, PRKAB2, PRKAG2, PRKAG3, SDHA, SDHB, SOD2, UQCRC1, UQCRC2
